Gene lists read by software from the paper's tables and supplementary files (Rummagene). Names were converted to human gene symbols, whatever the organism studied; row order is not kept.

Genes (168): ABCA1, ACP2, ACTG2, ADA2, ADAMTS19, ADGB, ALDH2, AMBN, AMPD1, AMPD3, AOAH, AQP3, ASAH1, ATF6, BCL11A, BEND5, C11orf96, C1R, C2, CCL3L1, CCL8, CCR1, CCR5, CCRL2, CD163, CD19, CD1A, CD300A, CDKN1A, CEBPB, CEBPD, CFP, CHODL, CILK1, CLMB, COL3A1, CPM, CPT1A, CSF1R, CTSD, CTSH, CTSZ, CTTNBP2NL, CXCL9, CYP1B1, DDX4, DEFB1, DRAM1, DUOX2, EMILIN2, F13A1, FASLG, FBXO24, FCER1G, FCGR1A, FGD3, FGD4, FKBP5, FLVCR2, FOLR1, FZD7, GAB2, GAREM1, GAS1, GNS, GPNMB, GPX1, GRHPR, GRID2, GSTA4, H2AC6, H2BC12, HACD4, HVCN1, IFNA8, IFNG, ISG20, ITIH3, JUN, KCP, KLHL14, LAMC2, LEF1, LIPA, LIPE, LIPG, LRRK2, LTBR, LUC7L3, MAFB, MCF2L, MGST1, MNDA, MT2A, MTMR12, MVP, MYBL1, NAGK, NQO1, NREP, NRP2, OLFM1, PARP3, PDK1, PDK4, PLAU, PLD3, PLIN2, PLK2, PPM1H, PPP1R21, PRSS3, PTGR2, PTGS1, PXDC1, RAB3B, RAB4A, RAB8A, RALGPS2, RASGRP1, RGS2, RHBDF2, RHOB, RIPOR2, RNASET2, RPRD1A, SDC2, SDC3, SELENBP1, SELENON, SERPINF1, SIRPA, SLC11A1, SLC15A2, SLC23A2, SLC25A29, SLC46A2, SLC49A3, SLC7A10, SMC6, SMIM3, SNX29, SOCS1, STX11, STXBP1, TIMD4, TIMP2, TMBIM1, TMEM144, TMEM26, TNS3, TPPP3, TRDMT1, TRHDE, TRIM4, TXNIP, TYROBP, UST, VAT1, VOPP1, VSIG4, VWA5A, WDFY4, XXYLT1, ZBTB18, ZDHHC14, ZNF267, ZNF318
Column: 12864_2018_5217_MOESM7_ESM.xlsx-Sheet1-Additional_file_7_Biomarker_genes_of_the_clinical_PCV2_gene-expression_signature
Caption: the PMWS field study data was divided over a training and validation cohort, and 1**7**  Complete list of PCV2 disease signature biomarker genes. (XLSX 15 kb)

Paper: PMC6247532
